Paper: PMC10160628
Gene lists read by software from the paper's tables and supplementary files (Rummagene). Names were converted to human gene symbols, whatever the organism studied; row order is not kept.

Column: fphar-14-1084948.nxml--Chemokine
Caption: known downstream effects on signaling and immune function in cutaneous wounds is displayed in **Table 1**  A list of chemokines with presumed signaling profiles and immune functions in skin wound healing. Th, T helper; NK cell, natural killer cell; DC, dendritic cell; LN, lymph nodeCXCL1CXCL2CXCL3CXCL4CXCL5CXCL6CXCL7CXCL8CXCL9CXCL10CXCL11CXCL12CXCL13CXCL14CXCL21CCL1CCL2CCL3CCL4CCL5CCL7CCL8CCL11CCL12CCL13CCL17CCL18CCL19CCL20CCL21CCL22CCL24CCL25CCL26CCL27XCL1XCL2CX3CL1
Genes (36): CCL1 CCL11 CCL13 CCL17 CCL18 CCL19 CCL2 CCL20 CCL21 CCL22 CCL24 CCL25 CCL26 CCL27 CCL3 CCL4 CCL5 CCL7 CCL8 CX3CL1 CXCL1 CXCL10 CXCL11 CXCL12 CXCL13 CXCL14 CXCL2 CXCL3 CXCL5 CXCL6 CXCL8 CXCL9 PF4 PPBP XCL1 XCL2
